Paper: PMC11566301
Source: Rummagene, which extracts columns of genes from supplementary tables. Genes are given as human symbols even where the study used another organism, and not in the table's order.

Column: 12964_2024_1910_MOESM1_ESM.xlsx-Activation_inhibition-prot2_name
Genes (13): PLAT, TLR4, GSK3B, TP53, MAP3K5, PRKAA2, GSK3A, SRC, RB1, MAPK3, MAPK1, AKT1, CDKN2A

Column: 12964_2024_1910_MOESM1_ESM.xlsx-Enzyme_catalysis-prot_name
Genes (12): MAPK3, RELA, SIRT1, GSK3B, MAPK8, TP53, MAP3K5, MAPK1, SRC, AKT1, MAPK9, MAPK14

Column: 12964_2024_1910_MOESM1_ESM.xlsx-Gene_regulation-gene_name
Genes (30): IL1B, SIRT1, IL1A, TP53, CCL2, CASP3, TNF, SIRT5, VCAM1, IGFBP3, ICAM1, CDKN2A, TGFB1, PLAU, MMP3, CAV1, NOS3, CAT, LMNB1, NFE2L2, SOD2, IL4, CCN2, SERPINE1, PLAT, SOD1, ACTA2, NFKB1, CDKN1A, IL6

Column: 12964_2024_1910_MOESM1_ESM.xlsx-protein_expression-prot2_name
Genes (39): CDK2, SIRT5, GPC1, ALCAM, IL6, NFE2L2, PLAT, HMOX1, PDGFA, NOS3, IGFBP3, PTGFR, FN1, CDH2, PLAU, TGFB1, RELA, CDKN1A, CCL2, CASP3, SERPINE1, SERPINH1, MAP3K5, SIRT1, ACTA2, IL4, TP53, CAV1, GATA4, COL1A1, RB1, IGFBP1, TNF, CDKN2A, IL17A, IL1B, SQSTM1, NFKB1, IL13
